Source: Rummagene, which extracts columns of genes from supplementary tables. Genes are given as human symbols even where the study used another organism, and not in the table's order.

Genes (21): B3GAT3, BLOC1S1, CAB39, CHMP1B, DAZAP2, HSP90AA1, PDAP1, PDCD10, PLSCR1, RPS27A, SDC1, SERPINE1, SLC44A1, STIM1, UQCRH, VPS28, VPS39, VTA1, WDR54, XYLT2, ZNF24
Column: mbio.00385-25-s0003.xlsx-sgRNAs-Table_sgRNA_sequences_for_CRISPR_knockout_editing_in_cells

Paper: PMC12421815
